Source: Rummagene, which extracts columns of genes from supplementary tables. Genes are given as human symbols even where the study used another organism, and not in the table's order.

Genes (8): CD24, KRT10, KRT16, KRT17, S100A8, S100A9, TJP1, ZEB1
Column: 41598_2020_80625_MOESM6_ESM.docx-0-Name
Caption: of cell growth and the cells infiltrated between the MCF10A cell clusters (Supplementary Fig. **S1**)  Supplementary Information 1

Genes (232): A2ML1, ABCA6, ABHD14A-ACY1, ABI3BP, ACKR3, ACOX2, ACSL5, ADAMTS1, ADAMTS2, ADAMTS5, ADGRF4, ADGRG1, AFAP1L2, ALDH1A3, ALPK2, AMY2B, ANKRD1, AZGP1, BAMBI, BIRC3, BLMH, C1R, C1S, C1orf116, CA2, CCDC69, CCDC80, CCL20, CCN1, CCN2, CCNA1, CD24, CD74, CDH1, CDSN, CES1, CFB, CFI, CGB1, CGB5, CGB8, CIITA, CLDN7, CLEC2B, CLIC3, COL1A1, COL6A2, CPA4, CRABP2, CRYAB, CSF1R, CSF3, CYB5R2, CYBA, DHRS3, DKK1, DLL1, DMBT1, DPT, DPYD, DSC2, DSG1, DUSP10, DUSP6, EHF, EPGN, F3, FAM25A, FAM25C, FAM25G, FBLN1, FBN1, FBXO32, FN1, FOLR1, FOLR3, FOS, FUCA1, FXYD3, GALNT6, GAS1, GDPD3, GFPT2, GGT5, GJA5, GPNMB, GPR141, GPRC5A, GRHL3, GSN, GSTM1, HECW2, HLA-DRA, HMOX1, HOMER3, HSD11B1, HSD17B2, HSPB1, ID2, ID3, IFITM1, IFITM2, IGFBP3, IGFBP4, IL1R2, IL1RN, INPPL1, IQGAP2, IVL, KANK4, KIF13A, KLRC2, KRT1, KRT10, KRT16, KRT17, KRT19, KRT6B, KRT6C, KRT83, KRT86, KRTDAP, L1CAM, LAMA3, LAPTM5, LIPG, LMO7, MAL2, MAP2, MAP7D2, MILR1, MMP7, MT1E, MT1X, MYL9, MYLK, MYO5B, MYOT, MYPN, NAMPT, NEXN, NPNT, NTN4, OCLN, OLFML2B, PAGE5, PAPPA, PDK4, PDZK1IP1, PHGDH, PID1, PLAAT4, PLCB4, PLD5, PLEKHA7, PLIN2, PMEPA1, POLR2M, PSG4, PTHLH, PTPN22, RAET1G, RAET1L, RBP4, RIPOR2, ROR1, S100A12, S100A7, S100A8, S100A9, SAA1, SAA2, SAA2-SAA4, SAMSN1, SBSN, SCD5, SCEL, SCG5, SEMA3C, SERPINA1, SERPINA3, SERPINB2, SERPINB3, SERPINB4, SERPINE1, SHISA4, SLC39A8, SLC7A2, SLCO4A1, SMOC1, SNCAIP, SOD2, SORBS2, SPANXB1, SPINK6, SPOCK1, SPRR1A, SPRR1B, SPRR2A, SPRR2D, SPRR2E, ST14, ST6GALNAC5, STEAP1, STEAP4, SULF1, SULF2, SULT1B1, SVEP1, SYNPO, SYT14, TACSTD2, TAGLN, TCEAL3, TGIF2-RAB5IF, THBS1, TMEM156, TMEM63C, TNFAIP6, TNFRSF21, TNFRSF6B, TNIP3, TPM4, TREM2, TRIB2, TRIM22, TUBA4A, UGT1A6, UGT1A7, XAGE1B, ZC3H12A, ZNF185
Column: 41598_2020_80625_MOESM1_ESM.xlsx-Sheet1-Unnamed_0
Caption: in directly co-cultured MCF10A cells more than two-fold in expression (Fig. 3a, Supplementary Table **S1**)  Supplementary Tables

Paper: PMC7809201
